Paper: PMC8866298
Source: Rummagene, which extracts columns of genes from supplementary tables. Genes are given as human symbols even where the study used another organism, and not in the table's order.

Column: 167_2020_6358_MOESM1_ESM.ods-All_Studies-Unnamed_11; 167_2020_6358_MOESM1_ESM.ods-All_Studies_Calculations-Unnamed_11; 167_2020_6358_MOESM1_ESM.ods-ROM-Unnamed_11
Caption: Supplementary material 1 (DOCX 122 kb)
Genes (6): BCR, BLOC1S3, CS, MTR, PSEN1, PSEN2
